Paper: PMC12328399
Source: Rummagene, which extracts columns of genes from supplementary tables. Genes are given as human symbols even where the study used another organism, and not in the table's order.

Column: Data_Sheet_1.csv--Gene_Symbol
Genes (322): PNPLA8, GDI1, H2AZ1, ITGA3, ANPEP, ARPC3, PRDX2, FABP5, DPYSL2, TUBB4A, YBX1, S100A10, KRT17, NARS1, CFL1, EIF3M, HNRNPU, STX8, PRNP, RAP2B, GSTP1, YWHAZ, ACTG2, PDCD6, SND1, TOP1, EMC7, PFN1, EIF4A2, SDCBP, MTHFD1L, TMX1, GLTP, TUBA1A, HSPA5, APOE, SMC3, GLCE, KRT15, HSPA1B, LPL, PPIA, CTSS, VIM, H4C6, RAB5C, ITGB2, ANXA3, SIRT2, CDC42, MYL6, PYCR1, B3GNT6, GRIN1, PSMB6, ITGB1, MYL6B, RRAS, YWHAE, GAPDH, GNAT3, BTBD17, PHGDH, ALDOA, H3C10, TUBA8, TUBB6, A2M, GNG12, HSPA1A, KRT1, H2AC8, PEBP1, PZP, RAB5A, MRPS33, SQLE, H4C4, HSPA9, CLTC, UBD, H3C4, LCP1, MSN, NSDHL, ANXA1, KRT19, H3C7, B2M, H2AC7, FBL, RPLP0, MIF, H4C16, MOG, AKR1A1, RAP1A, ALDOC, KRT2, CLIC1, SUB1, PSMA3, FCER1G, ACTG1, EDEM3, CD14, NR1I4, H4C12, THBS1, ATP1A1, NCLN, PABPC1, KRT5, HSP90AA1, PSMB4, H4C3, BANF1, IQGAP1, ETFA, YWHAB, CSNK2B, PLP1, CD9, H2AC20, H2BC11, SLC25A5, PRDX1, H2BC13, ANXA5, TUBB, CAPG, GRIA3, TALDO1, ARF6, RAB1B, CSNK2A2, KRT6A, CD74, KRT14, TUBB4B, SNRPD3, H3C11, WDR36, EEF1A2, ANXA2, ACTA2, ARF4, GSN, IDH2, H3C6, H2AC13, KRT71, VTI1A, ARF3, ATP1A3, CD81, DYNLRB1, HSPA2, NME2, LGALS1, UGGT1, CLIC4, RPS3, ENTPD2, H3C2, SERPINE1, QDPR, ALB, PA2G4, PRSS23, RHOB, PSMA4, PPIC, TPI1, YWHAH, STAT1, IGSF8, TUBB3, PGK2, H4C9, SLC3A2, KRT77, KRT10, C3, ERP44, YWHAQ, RPL18A, NOP56, MARCKSL1, CKB, DHCR24, H3C1, KRT16, CAP1, AP2S1, TOMM20, AHCY, PSMA2, H2AC21, SPCS2, GNB1, H2AC4, ATP1A2, ACADM, ARF5, GDI2, CSNK2A1, MYH9, KRT13, PGAM1, USP5, RPL7L1, HSPA1L, EIF2S1, UBE2N, H1-3, UBB, H4C2, PSMA5, PSMA6, CNP, PKM, GNAI2, TMEM126A, TUBA1C, SLC16A1, FDPS, GNA13, HSP90AB1, CCT4, NUP205, RAB10, SLC1A3, RAB11B, ANXA11, SSR4, RALA, ITGAM, CCT8, TNFRSF1A, H3C8, AGO1, EEF1A1, EDIL3, H2AC6, RPL13A, LONP1, ACTN4, MDH1, LAMP1, GRIA2, GNAQ, PSAT1, RAB3IP, MRPS6, TUBA1B, EIF3F, H1-4, POSTN, EZR, MTDH, VTI1B, H4C11, HTRA1, CSTB, PDCD6IP, H2AC15, GNB2, H3C3, CP, PRPF8, AGO2, H4C14, PSMD2, RHOG, H4C8, BASP1, ANXA4, PSMA7, LGALS3, MFGE8, LAMP2, JAK2, H2AC11, FLOT1, ENO1, H2BC15, ACTB, ITGAV, KRT8, CD63, LDHA, ETFB, HSPA8, JAK1, GNAS, EEF2, H4C1, KRT18, CROT, MBP, TSG101, NOMO1, DPYSL3, RAB11A, KRT84, ANXA6, RAB8B, EIF3E, YWHAG, TKT, PGK1, DHCR7, ARHGDIA, GPD1, NME1, TUBA4A, TNC, ITGA7, KRT4, VCP, SERPINF1
